Paper: PMC8406138
Source: Rummagene, which extracts columns of genes from supplementary tables. Genes are given as human symbols even where the study used another organism, and not in the table's order.

Column: mbio.01017-21-st004.docx-0-Cognate_mRNA
Genes (10): ABHD12, KRT86, MATR3, MED13L, PKM, PRKAR1B, RCC1L, STRN3, TMPO, TNS3
